Source: Rummagene, which extracts columns of genes from supplementary tables. Genes are given as human symbols even where the study used another organism, and not in the table's order.

Genes (39): RPS6KA4, CAMK2A, CDKL2, PAK6, NTRK1, ULK2, STK3, SGK1, MAPK10, MAP3K12, STK35, NEK1, ABL2, PRKACB, AURKC, RIPK2, NEK5, NEK4, STK10, LRRK2, MELK, MAP3K11, NIM1K, MST1R, AAK1, RPS6KA1, LCK, EPHA4, CLK1, MAP4K2, RPS6KA2, CSNK1A1L, RET, TLK1, GAK, RPS6KA6, CAMK2D, PAK4, HIPK2
Column: pnas.2413108121.sapp.pdf-11-CDK4_Cyclin_D3

Genes (37): IKBKE, TNK1, CLK2, PRKCE, STK33, STK32B, STK16, IRAK4, NUAK1, TNNI3K, MAP4K1, EPHB1, PRKX, FER, MAP3K3, FYN, AURKB, HIPK4, MARK2, MAP4K5, TBK1, MAPK9, BRSK2, JAK3, ERN2, MAP3K20, MAP3K4, AURKA, MAP3K19, LIMK1, IRAK3, FES, CSNK2A1, MERTK, PTK6, PRKAA2, WEE1
Column: pnas.2413108121.sapp.pdf-12-BMP2K

Genes (38): MYLK2, SIK1, MYLK3, DAPK2, TEC, CSNK2A2, LATS1, SBK3, PRKAA1, BMX, PLK3, PLK2, INSR, FGFR1, MAPK14, LTK, RIPK1, ERN1, MARK4, CDKL1, CHEK2, RIOK2, STK38L, MAPK4, PTK2B, ITK, CLK4, MYLK4, FGFR3, CILK1, SLK, EPHB4, NTRK2, PHKG1, PHKG2, RPS6KA3, EPHA7, MAP3K10
Column: pnas.2413108121.sapp.pdf-14-HIPK3

Paper: PMC11588046
